Gene lists read by software from the paper's tables and supplementary files (Rummagene). Names were converted to human gene symbols, whatever the organism studied; row order is not kept.

Genes (26): ATP5F1A, IGFALS, ACTG1, PKM, KNG1, CFB, ASAH1, AGT, PSMA2, C6, ALDOA, ACTBL2, RNH1, SERPIND1, ARG1, AHCY, AFM, UGP2, TALDO1, DDT, NAPRT, GC, MTPN, SPICE1, RBP4, AMBP
Column: JCPE-52-612-s001.docx-3-Gene_Symbol

Genes (13): IGL, PIGR, JCHAIN, AZGP1, CD59, SERPINA3, UBE2V1, QSOX1, GRN, MUC5B, LGALS3BP, CANT1, PROM1
Column: JCPE-52-612-s001.docx-4-Gene_Symbol

Genes (792): DECR1, AKR1B15, CHID1, TGFBI, OAF, C1QC, ACTN4, TMPRSS11D, KRT37, KRT17, PNP, GNAO1, AK3, SOD1, ITIH2, DBI, LHPP, CD9, KRT26, FGA, BLVRA, HPR, CANT1, RNASE4, S100A4, YWHAG, PYCARD, ANXA3, FDPS, NECTIN4, PRPH, NEDD8, VCP, EFHD2, HYOU1, DSC2, PLBD1, MMP9, C3, SLPI, TPM4, PDCD6IP, SERPINF2, CAB39, CEACAM6, ARPC1B, DPP3, KRT28, GFAP, PSMB3, FOLR1, CGREF1, CPNE5, A2ML1, GGH, C4B, DPP4, ARPC1A, CES2, PSMB6, ANXA1, ASH1L, PCBP1, PITPNA, S100A11, CSTA, ALDH9A1, GOT1, GPX3, RAB3B, ACTR3, UBA1, RHOG, CRABP2, PGLYRP1, EZR, KRT7, P4HB, NAGK, VSIG10L, PADI1, PRKCSH, YWHAE, SPTAN1, DNAJB9, KRT222, GC, SERPINC1, ERAP1, G6PD, ALDOC, UBE2K, S100A12, NME2, IGL, ORM2, A2M, SERPINB10, PSME2, SH3BGRL3, DDTL, THBS2, COL6A1, GSTO1, PAM, TXNDC17, PSMA4, APOH, DSG3, GSS, SIRPB1, CPNE4, C2, UBE2V2, GNB2, RNASE2, EEF1G, CPA4, MSLN, ERO1A, TJP1, CPNE2, SOD2, ITLN1, EML2, CHI3L2, PLOD1, PNPLA8, IDH1, LMNB2, SERPINI1, TUBB8, AZGP1, PYGL, NDRG2, KRT15, IL6ST, APOA2, SIAE, SIRPG, SELENOP, NQO2, ARF5, H2BK1, ASAH1, CAP1, ERP44, AP1B1, MDH1, CFH, TAGLN2, KRT10, KRT79, PDIA4, BPIFA1, CYBB, NHERF1, VAT1, PTPN6, GAA, CTSD, ITIH1, RAB10, F2, S100A16, SH3BGRL, PSMB2, TUBB6, LAMP2, RBMX, KRT24, NUDT5, ACTN2, UBE2L3, ATXN7L2, CYRIB, CTSS, COL14A1, CTHRC1, PYGB, GNAS, RHOA, HSP90AB1, UGP2, MTPN, PRDX2, GDI2, PGM2, DEFA1, AFM, CDH1, SDCBP, KRT31, ANXA5, AK2, TXN, SIL1, KNG1, PGLS, KRT2, DDX39B, HEXA, SEL1L2, HSPA1A, TUBA3C, PSAP, KRT4, H4C1, TCN1, LDHB, SPTBN1, CP, NAPRT, POTEF, FCN3, PEBP1, GLG1, MYH9, C6orf58, CHI3L1, GOT2, PKLR, ALDH3A2, KLK6, STOM, RPSA, S100P, H2BC13, H2BC26, PRDX1, LY6D, APEH, OLFM4, ALDH3B1, BPI, CA6, GRB2, CST5, CYCS, TPM3, GBP6, RAB43, CLIC1, S100A8, GNAI2, CRNN, CRK, DNAJC3, ACTR2, THBS1, MACROH2A1, HSPA5, LMNB1, HP, CALU, SERPINB2, C4A, ARHGDIB, ENDOU, CTSB, GCNT3, RNPEP, ENO2, WDR1, FCGBP, UGDH, BPIFB1, HSP90AA1, TPM2, EIF6, RAP1A, CMPK1, ALDH3A1, HSPE1, NQO1, SERPINA3, ALDOA, AKR1B10, TPP1, AZU1, MYL6, RAB35, CPNE9, KRT27, APOD, CRISP3, A1BG, CALR, PDIA3, CANX, TUBA4A, RNH1, LPO, H3-7, EVPLL, AMY2B, LOC102724971, IVL, HBG2, ACTBL2, IL1RN, RAB15, LYPD3, PLG, KLK13, ADK, SCIN, NES, PSMB4, DDAH2, MYH14, HSPG2, LCN2, HBD, PPIA, PPA1, RAB11A, MUC7, PRDX3, HSP90B1, MYL12B, PLS3, S100A7, NOC3L, SERPINA6, NEFL, APMAP, POTEE, EIF5A, HRG, CAPZA1, DDAH1, VCL, ATP5F1A, ACTN3, KRT74, KRT16, PYGM, ALDH3B2, SBSN, TUBB, H2BC17, GSR, FGB, FLNA, ALDH2, HBA1, TUBB4B, ERO1B, EEF2, PRDX4, ARPC4, LTA4H, ANXA4, HEBP2, VTN, CAPZB, NPC2, FN1, CPNE6, PSMA1, ECH1, JCHAIN, GLUL, TALDO1, CA2, FERMT3, SIRPA, SERPINB6, EPX, UBE2L5, ITGB2, H6PD, GGCT, TTN, PIP, NAGLU, FAH, LAMA5, B2M, MMP8, RHOC, KRT84, LOC102723407, PGAM1, CEACAM8, PLIN3, B4GALT1, SERPINB1, IL36G, PSMB1, TGM3, CS, LACRT, KRT76, CLTC, KRT77, PPIAL4A, CST1, AMY2A, RAB1A, TMOD3, FAM3D, CAP2, CES1, LUM, ALDH1A2, ECM1, SERPING1, KRT32, GAPDH, KLK11, FUCA1, KRT3, RAB7A, PON1, CSTB, PZP, SERPINB4, TJP2, UBE2V1, CTSG, KRT25, KRT1, ARG1, TIMP1, FUT6, S100A2, H3-3A, PSMB8, CEACAM1, RAC3, C6, H1-4, APEX1, PIGR, PFN1, OS9, KRT9, GNAT2, RAB3D, KLK1, ANXA2, PPIB, TPI1, RALA, NIPSNAP3A, APCS, PSMA7, SACK1B, C4BPA, RAB8A, CTSZ, GNB3, C1S, ITGAM, RALB, H2BC11, ARF4, CLCA1, GNAL, RDX, ENO1, KRT14, FLNB, GLUD1, CPE, RAB14, FUT3, CAPZA2, FCN1, VIM, KRT8, CBR3, H2AJ, ANK3, CD14, FCGR3B, CPPED1, NIPSNAP3B, GANAB, COTL1, PSME1, SERPINA1, RAB13, YWHAB, CST2, BST1, PRSS27, MSN, MPO, H1-3, CFL2, DES, QSOX1, KRT36, EFTUD2, RAB11B, CA1, PTX3, PLEC, RAD23A, C5, PGK1, ANXA6, AMY1B, MANBA, EEF1A2, FGG, MDH2, NME1, KRT12, CST4, UBE2N, MYL6B, ENO3, ARPC3, CAPNS1, SERPINB5, PADI2, NUCB1, GRN, FOLR3, KRT73, SPRR3, ACTA1, ME1, YWHAZ, IL36RN, HRNR, HEXB, ACTR3B, TUBB4A, PLTP, APOB, PRCP, TLN1, ARF3, GSTT2, SFN, GM2A, CASP14, ACTG1, ATP6V1A, ACTN1, TIAM2, PEBP4, ATP5F1B, RAB4B, PSMA8, LCN1, MUC5AC, HSPA4, CD177, ADH7, PROM1, EEF1D, JMJD7, CD55, CAPG, TMPRSS11E, CALML3, UBB, PSMA5, S100A10, SERPINF1, GALNT6, CLCA4, CEACAM5, GSTP1, GSN, NAMPT, KRT18, KRT80, LRG1, HNRNPD, RAC2, PEPD, RAB8B, HNRNPK, CTSC, MUC5B, NEFH, RAB30, TBCA, PGM1, TNFSF13, DCD, CFI, BPIFA2, CBR1, PPIC, HSPA6, PRDX6, ACTR3C, HSPA2, FH, KRT38, SPINK5, PTGR1, RAN, CPNE3, BLVRB, COL1A1, ANPEP, MAN1A1, AJUBA, HBB, FMOD, CFB, SERPINA7, HNRNPDL, JUP, PDXK, RPLP0, RAB1B, RBP4, COL1A2, KLK12, PRDX5, RAD23B, PARK7, SPINT1, PADI4, KRT6B, RBMXL3, SERPINB3, LMNA, LYZ, SERPINA4, LCN15, TFG, CDC42, RNASET2, POTEJ, PKM, CFL1, PGD, KRT19, MVP, PSMA6, DSP, MIF, MUC2, SOD3, BPIFB2, CPNE8, NUCB2, ALDH1A1, ENPP2, H2BC14, APOA1, AMBP, SERPINB9, PPL, HK3, NPEPPS, SQOR, RAB37, DSG1, CALML5, KRT6A, SPARCL1, AKR1A1, QPCT, EPPK1, PRSS8, GNAT1, CORO1A, IL36A, NAXE, PDIA6, HADHA, TF, SERPINB13, FAM3B, EIF3G, GNB4, PTBP1, ALB, GLOD4, COL6A2, GBP4, HSPA9, SAA1, FURIN, ITIH4, TYMP, YWHAQ, CD59, RAB3C, NSFL1C, ELANE, IGFALS, CRISP2, NCCRP1, LDHA, ARPC2, TTR, CAT, PTBP3, DPP7, KRT71, KRT13, KRT78, KRT5, ZG16B, AHSG, MYH11, KRT20, TUBA1C, CAPN1, AGT, ACP3, HSPB1, RAB25, EVPL, HSPA8, SERPINI2, AQP5, HPX, AHCY, PRTN3, CST3, C1QTNF3, RAB4A, CAMP, SPICE1, IQGAP1, TUBAL3, LGALS3, MELTF, CALM1, DSC3, NEFM, EFHD1, PLS1, ENDOD1, CTBS, KLK10, TPT1, LGALS7, CLU, CCT8, CKMT1A, RHOB, ARHGDIA, GFUS, H2AC21, INA, PGK2, FKBP1A, GPI, LCP1, TMPRSS11B, TKT, C1QBP, C1QA, RETN, YWHAH, S100A14, LTF, DDT, HNRNPA2B1, PGAM2, RAB12, DNAJB1, SERPIND1, TGM1, DMBT1, MYH10, FABP5, KRT75, TXNDC5, APOA4, NIBAN2, ANXA8L1, ORM1, SERPINB8, ALDH7A1, LGMN, ERP29, SYNE2, CHIT1, HSPA1L, LGALS3BP, GOLM1, S100A9, PSMA2, NCF4, H2AX, FCGR3A
Column: JCPE-52-612-s002.xls-A_Proteomic-Alternate_ID

Genes (617): BPIFB2, ANXA4, CA2, DNAJB9, ATP6V1A, ITIH1, ALB, GAA, H1-3, SPARCL1, SERPINB6, NCF4, TGM1, HPX, FCN1, CBR3, NECTIN4, AMY1B, TIAM2, TAGLN2, SH3BGRL3, LYZ, PGM2, KLK1, PRSS8, PEPD, NUCB2, RBMX, RAP1A, HSP90B1, SELENOP, LRG1, ANK3, PSME1, AZGP1, CSTB, S100A9, UBA1, GGH, FURIN, MMP9, AFM, C1QC, NAMPT, GNB4, CAB39, SOD2, CFL1, KRT10, DSG3, SH3BGRL, NME2, PRTN3, RPSA, GFUS, SIL1, GANAB, DSG1, GPI, ACP3, GGCT, PRDX1, IL36G, MYH9, SIAE, PLIN3, GSS, AKR1B10, CTHRC1, LUM, MELTF, SAA1, ASAH1, LAMA5, NHERF1, EVPL, FCGBP, UGP2, CALM1, PZP, GDI2, COL14A1, HSPA8, MAN1A1, PGLS, HNRNPD, UBE2V1, ECM1, PDCD6IP, SIRPA, CST1, ARF3, ALDH1A1, TPP1, MIF, APCS, SERPINB13, NAXE, C2, MDH1, CBR1, CHI3L1, RBP4, SPTBN1, LCN2, FCN3, APOA1, SBSN, ENPP2, ALDH9A1, CTSC, TXNDC5, CD9, C3, CORO1A, PLOD1, NSFL1C, UBE2L3, GBP6, PDIA6, GSTO1, ASH1L, COL1A2, S100A2, ITGAM, NCCRP1, TFG, ORM2, PPA1, LTA4H, VCL, ANXA3, PLTP, S100A11, LDHB, DPP7, LGALS3BP, KRT4, S100A16, PLEC, HYOU1, CA1, ITIH4, IL36RN, PSMA6, GOT2, PPIC, FCGR3A, TTR, LGMN, JMJD7, APOA2, UGDH, TMOD3, COL6A1, PAM, IDH1, RHOA, NUCB1, ECH1, H2BC17, C1QBP, CS, EEF1G, PEBP4, GOT1, KRT77, PSMB6, HEXB, ZG16B, DPP4, ALDOA, KRT36, CRNN, PFN1, CAPN1, H4C1, TXNDC17, TIMP1, GRB2, AKR1A1, KRT84, RNPEP, PPIA, SERPINB1, YWHAZ, S100A12, CDC42, F2, EEF2, ME1, DSC2, HSPB1, EIF3G, RETN, DMBT1, CYRIB, S100A4, CD14, SERPINB10, PDIA4, TGFBI, THBS1, PGLYRP1, IL1RN, SIRPB1, SERPINC1, HNRNPK, ANXA2, PGK1, LCN15, SERPINA1, MYL6, PSMB2, FKBP1A, PGD, CAPZA1, MSLN, MTPN, JUP, EIF5A, PNP, ATP5F1B, TTN, GSR, ALDH7A1, EPPK1, TPI1, CYBB, SERPING1, SERPINA4, CCT8, TKT, HBA1, HEBP2, DDX39B, LMNB2, KRT78, FOLR1, ENO1, ACTR2, FGB, YWHAE, VSIG10L, LCN1, TMPRSS11B, PARK7, BPIFB1, EIF6, GM2A, FAM3D, MYL12B, DSP, KLK13, KNG1, AHSG, SPRR3, KRT1, MPO, CLCA4, NES, ELANE, B2M, PRDX6, C5, KRT9, ENDOU, HSPE1, LGALS3, PTGR1, CLIC1, RNASET2, PSMB4, TXN, CANX, UBB, LACRT, HSPA4, NQO1, CHI3L2, MUC5B, PITPNA, MMP8, ANXA8L1, RAN, GSTT2, PNPLA8, VIM, CYCS, C1S, MVP, TMPRSS11D, CRABP2, SACK1B, FDPS, ANXA1, CHIT1, MANBA, PADI4, RAB1A, DECR1, GLUL, CFB, CES1, IL36A, A2ML1, HBB, SERPINF2, EEF1D, HEXA, PSME2, JCHAIN, HK3, SPICE1, CLU, AQP5, PEBP1, ARHGDIB, PIGR, PSMA2, ARPC1B, CFI, CTSD, PROM1, CAMP, FABP5, SFN, C1QTNF3, TLN1, PLBD1, CAP1, DEFA1, CAT, NAGK, HSPG2, TPM3, YWHAQ, CSTA, S100A8, RNASE2, ERO1A, APOH, SERPINB5, PLS3, ERP29, PLG, PSMA4, CEACAM5, FAM3B, ARG1, ACTN4, PRDX4, PYCARD, PRSS27, SERPINB3, MDH2, GSN, LPO, COL6A2, CTSS, ERAP1, PSMA1, FCGR3B, LCP1, HADHA, IQGAP1, C1QA, CST4, ACTG1, CAPZB, MACROH2A1, IL6ST, CST3, AHCY, TNFSF13, ARHGDIA, FUCA1, CPE, PPIB, UBE2N, APEX1, PON1, BLVRB, PRCP, FLNB, KLK10, A1BG, SOD3, FAH, CD55, HSP90AA1, PSMB8, UBE2K, ENDOD1, SERPINB2, GOLM1, GRN, ALDH3A1, HRNR, LGALS7, PRDX3, S100A10, ALDOC, VAT1, KLK6, CALU, ARPC1A, H6PD, CASP14, PRDX2, NOC3L, CLTC, ARPC3, TUBA1C, RAB11B, FGG, SLPI, SIRPG, GLOD4, BLVRA, AK3, SQOR, ANXA5, SERPINF1, VCP, CST5, NQO2, CKMT1A, CEACAM6, SOD1, COTL1, PADI1, BPIFA1, H3-3A, NAGLU, QSOX1, HSPA1A, FN1, GCNT3, SERPINA7, TJP1, NIBAN2, GNB3, OAF, ARPC2, VTN, FERMT3, P4HB, PPL, C6, CRK, PGAM1, CHID1, A2M, C4B, C6orf58, RALB, FGA, CAPG, PGM1, ACTR3, FLNA, ARPC4, BST1, ORM1, CDH1, RPLP0, EML2, FMOD, PSMB3, B4GALT1, TBCA, LMNB1, PSMA5, FOLR3, AZU1, HRG, LOC102723407, LMNA, CES2, NPC2, APMAP, ITLN1, ADK, BPIFA2, WDR1, S100A7, TMPRSS11E, EZR, SERPINA3, KLK12, IVL, CST2, PDIA3, CPA4, NDRG2, ERP44, DSC3, DDAH2, LY6D, SEL1L2, C4BPA, APOD, BPI, H2AJ, CTSB, KLK11, TPT1, LHPP, ITGB2, S100A14, HP, CGREF1, CAPNS1, PTBP1, ADH7, LAMP2, NIPSNAP3A, AP1B1, CEACAM8, PIP, EFHD2, FUT6, GPX3, PDXK, RAD23B, TALDO1, LOC102724971, ANPEP, CA6, STOM, RNH1, CRISP3, AGT, NPEPPS, GALNT6, HSPA5, TYMP, SERPINI1, CTSG, DCD, CP, CANT1, APEH, AMBP, TF, RAB7A, HNRNPA2B1, TUBB, CALML5, GLG1, CD177, MUC7, ANXA6, SYNE2, CMPK1, CALML3, AK2, PSAP, CALR, NEDD8, LDHA, CTSZ, PTPN6, QPCT, NUDT5, TGM3, AJUBA, PSMA7, S100P, DDT, GAPDH, DBI, LYPD3, CD59, LTF, SPINK5, PRDX5, CEACAM1, CFH, IGFALS, DNAJC3, SDCBP, APOB, OS9, DNAJB1, PCBP1, ITIH2, FH, PRKCSH, SCIN, ATXN7L2, PKM, SERPINA6, GNAI2, NAPRT, COL1A1, TCN1, G6PD, GLUD1, PADI2, OLFM4, APOA4, PSMB1, DPP3, SPTAN1, CTBS, GSTP1, GC, PTX3, GNB2, SERPIND1, SPINT1, RNASE4, CPNE3, CPPED1, PYGL
Column: JCPE-52-612-s002.xls-B_Metaproteomic-Alternate_ID

Paper: PMC11949622
